Source: Rummagene, which extracts columns of genes from supplementary tables. Genes are given as human symbols even where the study used another organism, and not in the table's order.

Genes (11): C2 MT-ATP6 MT-ATP8 MT-ND1 MT-ND2 MT-ND3 MT-ND4 MT-ND4L MT-ND5 MT-ND6 NR4A2
Column: 41598_2019_Article_54389.nxml--Gene
Caption: Following the example of Torres et al.**1**  Analysis for differentially-expressed mitochondrial genome coding sequences in blood, liver, and brain of mice infected with Borreliella burgdorferi or Borrelia hermsiiFold changeATP6ATP8CO1CO2CO3CYBND1ND2ND3ND4ND4LND5ND6RNR1RNR2

Paper: PMC6879569
